Paper: PMC11397467
Gene lists read by software from the paper's tables and supplementary files (Rummagene). Names were converted to human gene symbols, whatever the organism studied; row order is not kept.

Column: nutrients-16-02972.nxml-Table_1-AdjacentGene
Genes (9): CTNND2, PTPRO, PDZD2, APIP, AUTS2, CADM1, ERAP1, MKI67, WBP1L
